Paper: PMC5792637
Source: Rummagene, which extracts columns of genes from supplementary tables. Genes are given as human symbols even where the study used another organism, and not in the table's order.

Column: 41598_2018_Article_20158.nxml--Analysis
Caption: after transcription76. Oligonucleotide primers were designed for each candidate gene using the NCBI Primer-Blast tool**4**  RT-PCR conditions for the candidate genes explored in the mRNA expression analysesName2002/06 vs. 2009/12RXFP1ATP9ANFATC2Uninfected vs. InfectedNTRK2IGSF21
Genes (5): IGSF21 ATP9A RXFP1 NTRK2 NFATC2

Column: 41598_2018_20158_MOESM1_ESM.doc-1-Gene; 41598_2018_20158_MOESM1_ESM.doc-2-Gene; 41598_2018_20158_MOESM1_ESM.doc-3-Gene
Caption: 1186 animals were culled, 755 of them (63.7%) in the last 10 years (Table **S1**)  Supplementary Information
Genes (5): RXFP1 MMUT IGSF21 C3 ATP9A
